Source: Rummagene, which extracts columns of genes from supplementary tables. Genes are given as human symbols even where the study used another organism, and not in the table's order.

Genes (36): ABL1, ACVR1, AKT1, ALK, BTK, CDK12, CDK4, CDK6, CSF1R, EGFR, EPHA2, ERBB2, FGFR1, FGFR2, FGFR3, FLT1, FLT3, FLT4, IDH1, JAK1, JAK2, JAK3, KDR, KIT, MAP2K1, MET, NRAS, NTRK1, NTRK2, PIK3CA, PIK3R1, RET, ROS1, SRC, TEK, ZHX2
Column: 13321_2024_876_MOESM1_ESM.xlsx-proteins-Protein_Code; 13321_2024_876_MOESM2_ESM.xlsx-Sheet1-Protein_Code

Genes (42): ABL1, ACVR1, AKT1, ALK, BTK, CDK12, CDK4, CDK6, CSF1R, EGFR, EPHA2, FGFR1, FGFR2, FGFR3, FLT1, FLT3, FLT4, IDH1, JAK1, JAK2, JAK3, KDR, KIT, KRAS, MAP2K1, MET, MTOR, NRAS, NTRK1, NTRK2, PARP1, PDGFRA, PDGFRB, PIK3CA, PIK3CD, PIK3R1, RAF1, RET, ROS1, SRC, TEK, TP53
Column: 13321_2024_876_MOESM1_ESM.xlsx-proteins-Gene_Name

Paper: PMC11285293
